Paper: PMC11761043
Gene lists read by software from the paper's tables and supplementary files (Rummagene). Names were converted to human gene symbols, whatever the organism studied; row order is not kept.

Column: nihpp-2025.01.11.632529v1.nxml-Table_1-gene
Genes (40): PAK1IP1 NOC4L NIP7 TAF1C IMP4 POLR1E PDCD11 UTP20 WDR36 POP5 DHX33 WDR75 ISG20L2 UTP23 POLR1G URB2 WDR18 PWP1 DDX21 TBL3 NHP2 WDR74 PWP2 LAS1L GRWD1 BOP1 EIF6 UTP4 DDX51 RPL13A NAT10 DIMT1 PPAN RPP38 RRP12 MYBBP1A NOL9 MAK16 DKC1 FTSJ3

Column: media-2.xls-r_0_2-CEBPZ
Genes (100): IMP4 TPI1 POP5 NIP7 DDX54 WDR18 TIMM50 RPF1 PWP2 DIMT1 HSCB PELP1 RPP14 SHQ1 PDCD11 KRT8 CCDC137 TEX10 DPH2 RPP38 NPM1 RPL13A FDXR RRP1 ILF3 BOP1 PAK1IP1 TIMM10 TRMT112 DDX21 UTP23 RRS1 NOP10 RPF2 DPH5 TAF1C UPF1 UTP20 EIF6 SPRR2F PPAN NIFK AIRIM URB2 PES1 WDR74 KRR1 POLR1G DDX51 UTP4 RPL12 DHX33 RRP12 DDX56 MAK16 ZNF622 TRMT6 GRWD1 PINX1 HSPA14 RPL23A NAT10 BIRC6 NHP2 DIS3 NOP58 LAS1L NSUN5 MYBBP1A HEATR1 TBL3 PWP1 RPL35A GNL3 POLR1E EXOSC8 PPA1 ISG20L2 GEMIN6 WDR36 DKC1 NOL12 MRTO4 TAF1B EXOSC10 AFG2B FTSJ3 NOC2L WDR75 NOP9 DDX31 TRMT61A RANBP2 UTP14A NOL9 POLR1H PTPMT1 ZNHIT3 NOP16 NOC4L

Column: media-2.xls-r_0_2-Unnamed_2
Genes (46): TIMM10 KRR1 DPH5 RPL35A NOP58 RPL12 TRMT6 NIFK NOP10 POLR1H HEATR1 NPM1 TRMT112 RPF1 SHQ1 UPF1 ILF3 GNL3 RPL23A PPA1 GEMIN6 PTPMT1 UTP14A EXOSC10 AIRIM HSPA14 CCDC137 RPF2 TPI1 BIRC6 EXOSC8 NSUN5 NOC2L TAF1B PINX1 AFG2B TEX10 DDX31 NOP9 DPH2 FDXR RANBP2 ZNF622 MRTO4 RRS1 TRMT61A

Column: media-2.xls-r_0_2-NOC2L
Genes (94): POP7 RPSA NAT10 DDX54 GRWD1 CEBPZ DBR1 NHP2 MARS1 CALML6 PWP2 PSMA1 RBM19 ZNHIT3 IMP4 TSG101 PPAN CWC22 WDR36 EXOSC4 NOM1 ABT1 ANKRD65 POLR1G BOP1 GTF3C5 PES1 TIMM29 AATF TIMM50 DKC1 UTP23 NLE1 EIF6 DDX49 EXOSC5 PDCD11 DDX51 TSR1 SNRPD3 WDR75 POLR1E FARSB UTP25 BCCIP NIP7 PWP1 KRT8 FCGR1A PAK1IP1 WDR18 HSCB RCC1 RRP9 RPP38 RPS2 SMG1 DIMT1 DHX33 TBL3 TIMM22 RPL36A SPRR2F EXOSC7 MAK16 RCL1 UTP4 NOC4L WDR74 LAS1L RPL13A URB2 ARCN1 RRN3 PSMD1 UTP20 KANSL1 DIS3 SMIM1 NOL10 MYBBP1A LAGE3 POP1 FTSJ3 DDX21 NOL9 RRP12 GFER THOC2 ISG20L2 NOP16 POP5 TAF1C UTP18

Column: media-2.xls-r_0_2-Unnamed_6
Genes (44): NOL10 UTP25 TIMM22 GTF3C5 GFER EXOSC4 CEBPZ TSR1 ABT1 TSG101 PSMA1 MARS1 EXOSC5 RPL36A PSMD1 RPSA EXOSC7 POP1 DBR1 NOM1 ARCN1 CWC22 LAGE3 RCC1 SMIM1 ANKRD65 THOC2 DDX49 KANSL1 TIMM29 SNRPD3 RCL1 NLE1 RBM19 AATF RPS2 SMG1 UTP18 CALML6 RRN3 BCCIP RRP9 POP7 FARSB

Column: media-2.xls-r_0_2-NOC3L
Genes (34): SIGLEC6 DDX55 CEND1 RPP14 RSL1D1 YWHAZ TIMM50 CRNN NVL SLC6A15 DIS3 LCE2C SPATA31D1 NOP16 ZNF727 TMA16 KRT8 PELP1 RRP1 ODR4 OR10G2 FCGR1A DDX56 TENT4B UFSP2 NOL12 WDR3 LCE1F RPP30 AFG2A WDR12 GRAP URB1 PES1

Column: media-2.xls-r_0_2-Unnamed_10
Genes (23): LCE1F TMA16 NVL OR10G2 DDX55 AFG2A CRNN GRAP WDR3 URB1 RPP30 LCE2C SLC6A15 YWHAZ WDR12 TENT4B SPATA31D1 CEND1 ODR4 SIGLEC6 UFSP2 ZNF727 RSL1D1

Column: media-2.xls-r_0_2-Unnamed_12
Genes (5): TIMM50 KRT8 NOP16 PES1 DIS3

Column: media-2.xls-r_0_2-Unnamed_13
Genes (49): UTP20 WDR74 NOL9 MAK16 PPAN RPL13A NIP7 FTSJ3 HSCB WDR18 DDX21 TBL3 WDR75 ZNHIT3 MYBBP1A RRP12 IMP4 TAF1C NOC4L ISG20L2 BOP1 DDX51 PES1 POP5 EIF6 WDR36 URB2 NOP16 POLR1E DIMT1 DHX33 TIMM50 PAK1IP1 DKC1 PWP2 RPP38 POLR1G NHP2 PDCD11 PWP1 DIS3 UTP4 UTP23 SPRR2F LAS1L GRWD1 NAT10 DDX54 KRT8

Column: media-2.xls-r_0_2-Unnamed_14
Genes (10): RPP14 KRT8 NOL12 PELP1 DIS3 DDX56 PES1 TIMM50 NOP16 RRP1

Column: media-2.xls-r_0_2-Unnamed_15
Genes (6): KRT8 FCGR1A DIS3 NOP16 PES1 TIMM50

Column: media-2.xls-r_0_3-CEBPZ
Genes (15): POLR1E RPL13A DKC1 PWP1 DDX54 GRWD1 UTP4 WDR74 TBL3 LAS1L WDR36 RRS1 AIRIM RPL23A NAT10

Column: media-2.xls-r_0_3-NOC2L
Genes (6): KRT8 TIMM50 WDR36 RPL13A PPAN LAS1L
